Paper: PMC6732340
Gene lists read by software from the paper's tables and supplementary files (Rummagene). Names were converted to human gene symbols, whatever the organism studied; row order is not kept.

Column: MGG3-7-e874-s001.docx-0-Gene
Caption: genes, including 20 carriers of SV and 12 carriers of NSV (Tables 1 and **S1**)  Click here for additional data file
Genes (14): NNT TPM1 MYH7 DSC2 LAMP2 DSP NEXN DMD MYBPC3 TTN ACTC1 TNNT2 SCN5A KCNE1
